Source: Rummagene, which extracts columns of genes from supplementary tables. Genes are given as human symbols even where the study used another organism, and not in the table's order.

Genes (65): ADAM18, CD96, KCNN2, MTA3, THAP10, PKD1L3, SEC22B, RETSAT, SIGLEC1, HEATR5A, ITSN1, NUP42, SEMA4B, PDHX, CD24, ZFP64, BRCA1, STK11IP, SYTL4, MTHFR, CP, DHX34, SUPT20HL1, PKN3, OR4C45, OCA2, UBXN11, IGSF10, IL32, KRTAP10-4, PCDHGC3, KRTAP1-3, SMARCA1, FMO1, DYSF, TBC1D26, CPB1, TMC5, PHKB, CYP4F12, BCLAF1, FBXO43, SCAI, ZNF814, WWP1, PSMB10, REG3A, TSLIG3A, ZNF660, CC2D1B, CAPN11, C9, ATXN3, TRDN, PRB3, CDCP2, IFNW1, SLC6A20, MYO9A, KLHL33, MAGEC1, DHRS9, MTMR7, ADAM33, ORC2
Column: DataSheet1.docx-3-Gene
Caption: Click here for additional data file

Paper: PMC8560734
